Paper: PMC9751095
Source: Rummagene, which extracts columns of genes from supplementary tables. Genes are given as human symbols even where the study used another organism, and not in the table's order.

Column: 41418_2022_1020_MOESM8_ESM.docx-0-Gene; 41418_2022_1020_MOESM1_ESM.docx-0-Gene
Caption: Cannino et al. Supplementary information marked-up
Genes (9): ATP5F1A, ATP5F1B, ATP5F1C, ATP5MG, ATP5PB, ATP5PD, ATP5PO, PPIF, TRAP1

Column: 41418_2022_1020_MOESM8_ESM.docx-1-Gene; 41418_2022_1020_MOESM1_ESM.docx-1-Gene
Caption: Cannino et al. Supplementary information marked-up
Genes (92): ACADM, ACADVL, ACAT1, ACO2, AIFM1, AK4, ALDH18A1, ARMC1, ATAD3A, ATP5F1A, ATP5F1B, ATP5F1C, ATP5MG, ATP5PB, ATP5PD, ATP5PO, CHCHD1, CHCHD3, CLPX, COX5B, COX6C, CRAT, CS, CYB5R3, DLAT, ECHS1, ETFA, ETFB, FASTKD4, FH, GARS1, GFM1, GLS, GRPEL1, HADH, HADHA, HADHB, HK1, HSD17B10, HSDL2, HSPA9, HSPD1, IARS2, IDH3A, IMMT, LETM1, LONP1, LRPPRC, MRPL43, MRPL58, MRPS23, MRPS31, MTHFD1L, MTHFD2, NDUFB10, NDUFS1, OGDH, OPA1, PC, PDHA1, PDHB, PGAM5, PHB1, PHB2, PITRM1, PKM, PNPT1, PPA2, PPIF, PRDX3, SDHB, SFXN1, SLC25A12, SLC25A3, SLC25A5, SLIRP, SOD2, STOML2, SUCLG1, SUCLG2, SYNJ2BP, TFAM, TIMM44, TIMM50, TOMM40, TOMM70, TUFM, UQCRC1, UQCRC2, UQCRFS1, VDAC1, VDAC2
